Paper: PMC7094510
Source: Rummagene, which extracts columns of genes from supplementary tables. Genes are given as human symbols even where the study used another organism, and not in the table's order.

Column: main.nxml--Peptide
Caption: Peptides corresponding to eight predicted junctions in PRRSV pp1a or pp1ab (Fig. 1a; **Table 2**)  Comparative cleavage of peptides corresponding to polyprotein junctions in PRRSV JXA1P10SP1SP2SP3SP4SP5SP6SP7SP8SP8-1SP8-M
Genes (8): SP5, SP6, SP2, SP4, SP8, SP1, SP7, SP3
